Paper: PMC6806538
Source: Rummagene, which extracts columns of genes from supplementary tables. Genes are given as human symbols even where the study used another organism, and not in the table's order.

Column: CAR-16-505.nxml--Unnamed_0
Caption: Incidence Matrix extracted from Table 3.1 for biological personhood (BP), individual personhood (IP) and sociological personhood (SP) indicating with ‘1’ a professional involved most of the time, and with ‘0’ a professional rarely or not involvedBP1BP2BP3BP4BP5BP6BP7BP8BP9IP1IP2IP3SP1SP2SP3SP4SP5SP6
Genes (9): BIK, DLX4, IKBKG, SP1, SP2, SP3, SP4, SP5, SP6
